Paper: PMC4986254
Source: Rummagene, which extracts columns of genes from supplementary tables. Genes are given as human symbols even where the study used another organism, and not in the table's order.

Column: 12864_2016_Article_2946.nxml--Gene; 12864_2016_Article_2946.nxml--Unnamed_0
Caption: levels of DHX9, LARP1, TAF2, CCSER2, SYMPK, and ANKDR17 (nHKGs) were measurable in all **4**  Expression level, average, standard deviation, median and coefficient of variation values of nHKGs and tHKGs in a large data set of breast cancer tumors (n = 433) from ICGCDHX9MZT2BUBXN4ANKRD17LARP1TAF2CCSER2STX5TMEM11SYMPKPUM1DIMT1ACTBGUSBGAPDHTUBA1AB2MRPL13APGK1
Genes (19): ACTB, ANKRD17, B2M, CCSER2, DHX9, DIMT1, GAPDH, GUSB, LARP1, MZT2B, PGK1, PUM1, RPL13A, STX5, SYMPK, TAF2, TMEM11, TUBA1A, UBXN4
